Gene lists read by software from the paper's tables and supplementary files (Rummagene). Names were converted to human gene symbols, whatever the organism studied; row order is not kept.

Genes (5): LMAN2, ACTB, CDH6, TEX51, TTR
Column: JCH-27-e14961.nxml-TABLE_3-Gene

Genes (15): TRPM6, ADGRF1, USP1, STK17A, RPL7, PPP2R3C, CD69, POLB, SLC29A1, BCAM, CEBPE, VBP1, CHMP5, CHST13, IFI27
Column: JCH-27-e14961.nxml-TABLE_4-Name

Paper: PMC11774085
